Gene lists read by software from the paper's tables and supplementary files (Rummagene). Names were converted to human gene symbols, whatever the organism studied; row order is not kept.

Genes (35): CCL2 CHRNA2 AR BIRC5 CD40LG CDKN2A ALOX5 ADRB2 CTSD COL1A1 CCND1 CHUK CAT AHR CALM1 CHRM3 ACACA CHRNA7 ACHE CASP8 CLDN4 CCNB1 CHEK2 CASP9 BAX CXCL10 BCL2L1 ABCG2 BCL2 CASP3 CAV1 AKT1 CRP CDKN1A CDK1
Column: medi-103-e36852.nxml--Gene_name
Caption: The targets of kiwi root and NSCLC were imported into Venny 2.**1**  Potential targets of kiwi root in treating NSCLCPPARGPRKACAPRKCAPRKCBPRKCDPRKCEPRSS1PTENPTGER3PTGS1PTGS2RAF1RASA1RASSF1RB1RELARUNX1T1RUNX2RXRASELESERPINE1SOD1SPP1STAT1TGFB1THBDTNFTOP1TOP2ATP53VCAM1VEGFAXDH

Genes (34): GJA1 GSTP1 E2F2 IGFBP3 F2R IGF2 ELK1 HIF1A GSTM1 ICAM1 DPP4 FOS EGF F10 HSPB1 FASN GABRA3 IFNG HK2 CYP1A2 ERBB3 HMOX1 CYP3A4 CXCL8 ERBB2 HSPA5 ESR1 HSP90AB1 CYP1B1 EGFR E2F1 CYP1A1 HSF1 F3
Column: medi-103-e36852.nxml--Gene_name_1

Genes (35): ODC1 INSR IL2 IL10 IL6 PPARA POR PARP1 PIK3CG PCNA PPARD IL1B PON1 MPO MMP3 OPRM1 MAPK1 NR3C2 MYC IRF1 NFKBIA JUND NQO1 NFE2L2 MMP9 IL1A MAP2 PGR MMP2 NR1I2 PLAT PLAU NCOA2 NOS3 MMP1
Column: medi-103-e36852.nxml--Gene_name_2

Genes (33): RUNX2 RB1 PTGS1 SERPINE1 TP53 RUNX1T1 PRKCB SELE SOD1 TGFB1 RASA1 PRKCE PRSS1 RELA PPARG THBD RAF1 STAT1 TOP2A PRKCA SPP1 PTEN TNF PRKCD VEGFA PTGS2 VCAM1 RXRA TOP1 XDH PRKACA RASSF1 PTGER3
Column: medi-103-e36852.nxml--Gene_name_3

Paper: PMC10766307
